Gene lists read by software from the paper's tables and supplementary files (Rummagene). Names were converted to human gene symbols, whatever the organism studied; row order is not kept.

Genes (379): NTRK1 BAP1 H3-3A MAPK3 EPHB1 FBXW7 MAP2K4 TNFRSF10A BRIP1 FLCN PARP1 CD33 VEGFA TUBB3 FOXL2 SOX9 ACVR1B CDH1 CDKN1B KAT6A IL2RA NPM1 RNF169 FANCC GNAS FLT1 ERG PCDHGA1 FGFR2 MLH1 GNAQ MYC FOXP1 TGFBR2 RUNX1 FH BRCA2 ERRFI1 PIK3CA IGF1 RBM10 ESR1 PIK3C2B ADA NF2 CRLF2 IL7R POLD1 PDGFRB MSH2 MAPK13 ZNF217 STAG2 RAD51 TENT5C MRE11 TOP2A IDH1 CHEK2 PLK1 RXRB IGF2 MUTYH FAT1 RAC1 GATA2 CRABP2 LZTR1 NF1 XPO1 PDGFB FRS2 PPP6C SNX31 CASP8 TOP1 LRP1B CDK12 BCL2L1 PTCH1 GNA11 AKT1 EIF1AX SLIT2 ABL1 IKBKE SETD2 BTK GRM5 KMT2C NSD1 PIK3R1 ERBB3 NOTCH3 EP300 SDHB EZH2 CD274 CIC KRAS IDH2 STK11 MGMT SMARCA4 FOXM1 CDK8 TNFRSF14 IRF2 FABP5 MET SPTA1 DDX3X KNSTRN PGR PRSS8 RANBP2 QKI KDM5C BCOR FOXO1 ABL2 SYK SDHC GRIN2A JAK1 MDM2 KDM6A FOLR2 GNA13 MSH6 RSPO2 NRAS EPHA3 AURKB KIT HSP90AA1 DICER1 CD79A CHD4 VHL MEF2B MAP2K1 SRC CBL NFKB1 BCL6 HRAS AKT3 CD19 JUN GSK3B TNFRSF10B WT1 SOCS1 PREX2 NUP93 CDKN1A IRF4 GATA6 U2AF1 BDNF AKT2 SUFU TAF1 SPOP DCK CCNE1 BCL2L2 PRKCI PLCG2 CDKN2B BRD4 STAT4 FANCL MYB IGF1R PIK3R2 TLE3 AR RRM1 CD52 RSPO3 PRKAR1A PIK3CG SOX10 PAK3 BIRC5 GABRA6 MDM4 GRM3 CCND3 FUBP1 EWSR1 ARID1B APC MAP2K2 MAPK1 ATM RUNX1T1 MAGI2 ZNRF3 RAB35 TBX3 PALB2 TSC1 CUL3 DAXX BTG1 DNMT3A SERPINB3 MYCN PAX5 ERBB4 ATRX SMAD4 ARFRP1 CDK4 FANCA SMAD3 EPHA7 CDKN2A FGF14 FLT4 CBFB PDGFRA CCN6 KEL GSTP1 AREG BCORL1 SMAD2 TET2 POLE CHD2 CCND2 EMSY BRCA1 KMT2A KEAP1 JAK3 OGFR FANCF CREBBP CRKL CDKN2C MCL1 MYD88 PTEN ARID2 TK1 PGP GATA4 JAK2 IKZF1 INHBA FGFR4 MEN1 WHR1 GLI1 IRF7 FGF6 ARAF SDHD TMPRSS2 ARID1A PDCD1LG2 IRS2 KDM5A RICTOR MPL RAF1 ADGRA2 MAP3K1 FGF4 RPS27 BLM ZBTB2 CDK6 CDC73 TSHR GATA1 DOT1L FGFR3 HNF1A FLT3 SPEN AMER1 ZNF703 HGF RNF43 KLHL6 SNCAIP SPARC MYCL GART LYN PTPN11 PRKDC CARD11 NOTCH1 EPHA5 GATA3 CTNNA1 MED12 CEBPA ASXL1 FAS CTCF SDHA KDR RB1 ERBB2 STAT3 SMO BCL2 SOX2 BRAF EREG FGFR1 RASA2 NOTCH2 PTGS2 SMARCB1 MITF TYMS FGF3 BARD1 HIF1A ALK PDK1 NFE2L2 PIK3CB CTNNB1 INPP4B PNP DDR2 RAD50 CD79B ERCC1 CYLD FANCG CSF1R MRPS31 WNT1 SF3B1 FGF10 FANCE FANCD2 FGF23 ROS1 TP53 AXIN1 CCND1 NTRK2 RHEB CNOT9 ATR TSC2 HSD3B1 RPTOR PPP2R1A PMS2 MTOR CHEK1 NKX2-1 PBRM1 RET ERCC2 AXL EGFR NFKBIA TACC1 NTRK3 POLA1 PRKN FGF19 RARA SHH AURKA
Column: PATH-259-81-s010.xlsx-Sheet1-Table_S7_DNA_sequencing_SureSelect_custom_gene_panel
Caption: regions and exon/intron splice sites of 386 cancer‐related genes (listed in supplementary material, Table **S7**)  Table S7. DNA sequencing SureSelect custom gene panel  Click here for additional data file

Genes (385): TNFRSF10A IRF7 EPHB1 SMAD3 MAPK3 FGFR4 KLHL6 CDK4 GATA2 CDKN2C AREG MEN1 RB1 BRCA2 RAD50 JAK1 PTEN EPHA7 PPP6C ZNF703 CREBBP SMAD4 MAPK1 ATRX POLD1 PIK3C2B FAT1 GART INHBA KEAP1 HGF JUN SPEN WNT1 RPTOR POLE VEGFA PDGFB TMPRSS2 STAT4 MEF2B RUNX1 SUFU QKI TYMS TLE3 GSK3B TK1 BCL6 FGF19 ERBB4 RARA FOXP1 CDC73 RSPO3 LRP1B FRS2 NTRK3 GSTP1 FBXW7 PAK3 NFKB1 SSTR1 GATA4 TENT5C BRIP1 KMT2A PRKDC CHEK2 PPP2R1A GATA6 RANBP2 JAK2 ERRFI1 DOT1L SDHA PMS2 KDR PDGFRB PDK1 TOP2A NUTM1 CIC SDHD PREX2 SOX10 CBFB APC HSD3B1 PNP NUP93 CCN6 SHH ROS1 PIK3CB FH TACC1 IRS2 OGFR U2AF1 MAPK13 IDH1 IGF1 BCL2 DICER1 CCND2 FGFR2 MAP2K1 TUBB3 PDCD1LG2 FLT1 XPO1 BAP1 EIF1AX WHR1 ALK CRLF2 BCL2L2 AURKB CBL ZNRF3 KMT2D SMARCA4 CD33 RICTOR ATM CSF1R SOX2 PRKN ASXL1 LYN NF2 SOX9 ERBB3 ZNF217 FUBP1 FGF3 EP300 ARAF ARID1B IGF2 MGMT RAB35 INPP4B SMO PTGS2 AKT1 SERPINB3 IDH2 GABRA6 FOXO1 KDM6A FLCN FANCC NF1 PRSS8 ESR1 PTPN11 CTNNB1 AKT2 RUNX1T1 FANCL EGFR CD79A ADGRA2 CHD4 KDM5A SDHC AR RRM1 NKX2-1 IKZF1 GNA11 FLT4 TNFRSF10B TP53 EREG SRC PBRM1 STAT3 FAS HNF1A SMAD2 PIK3R1 CRABP2 CDK8 EWSR1 RAD51 CDKN2B GID4 H3-3A TSHR KNSTRN AURKA CDKN1B DDX3X RASA2 DCK GNAS FGFR3 NSD1 FOXM1 RAC1 PALB2 CCND1 NRAS TSC2 MYB PDGFRA NOTCH2 KEL PRKCI EPHA3 ABL2 FANCF TSC1 RHEB MUTYH KIT NTRK1 DDR2 BTK GRIN2A ARID1A PGR EZH2 CD274 B4GALNT1 RBM10 KDM5C IL7R MPL MAGI2 KRAS FGF23 MITF KAT6A SPARC ABL1 ARID2 JAK3 IGF1R TAF1 CNOT9 CYLD HRAS MSH2 PLK1 FANCA MRPS31 SMARCB1 BRAF NFKBIA TNFRSF14 IRF4 MYC NOTCH1 SF3B1 PIK3CG MED12 RNF169 CHEK1 CD19 MYD88 HIF1A CD52 BCL2L1 FGF4 TBX3 CHD2 MAP2K4 EPHA5 DAXX ARFRP1 CCND3 RSPO2 STK11 STAG2 ERG CTCF RET FGF6 WT1 FANCE MCL1 BLM MS4A1 BTG1 ERCC2 CDH1 BRD4 HSP90AA1 ACVR1B NOTCH3 IKBKE SNCAIP RPS27 GATA1 BCOR MET FGF14 CDK6 TGFBR2 MTOR MLH1 CASP8 ERCC1 BIRC5 SPOP CRKL CDK12 RAF1 BDNF SDHB BARD1 GRM5 IRF2 CUL3 PIK3R2 SPTA1 MYCN GNA13 ATR PARP1 SOCS1 ADA MSH6 SYK KMT2C LZTR1 RNF43 BCORL1 SETD2 PRKAR1A GRM3 ZBTB2 CD79B TET2 AXIN1 SLIT2 TOP1 PAX5 MRE11 FANCG PGP DNMT3A MYCL FABP5 MDM2 PTCH1 BRCA1 CTNNA1 PLCG2 NFE2L2 FANCD2 POLA1 MAP2K2 MDM4 RXRB NPM1 NTRK2 FGFR1 EMSY AKT3 PIK3CA FOXL2 ERBB2 GLI1 CDKN2A SNX31 IL2RA CDKN1A VHL CCNE1 MAP3K1 AXL FLT3 FGF10 GATA3 FOLR2 GNAQ PCDHGA1 CARD11 CEBPA AMER1
Column: PATH-259-81-s010.xlsx-Sheet1-Unnamed_1

Genes (384): PGR ROS1 MSH6 PCDHGA1 BARD1 CCNE1 FAS SOX9 DDX3X MAP2K1 PIK3CA RAD51 WNT1 BIRC5 RICTOR CD33 MAPK1 ERCC1 EPHB1 MEN1 SMAD4 CCN6 RAC1 B4GALNT1 RB1 RUNX1T1 CHEK2 CDK8 XPO1 CARD11 GNA11 FLT4 AKT1 RBM10 SETD2 RPS27 CRKL NRAS CHD4 GLI1 MPL BTG1 CDK6 GABRA6 JAK3 CDKN2C MRPS31 DAXX AKT3 CSF1R RSPO2 ALK AKT2 CHEK1 GNA13 PALB2 GID4 GATA6 SMARCB1 FLT1 LYN SNX31 WHR1 ADGRA2 CHD2 MLH1 CEBPA NUP93 EREG ZBTB2 PRKAR1A NKX2-1 FOXP1 RUNX1 POLD1 NFKB1 FGF6 FOXO1 ACVR1B SMAD2 BCOR TSC2 MUTYH BLM FANCG MTOR BCL2 POLE MAP2K2 FH EPHA7 MGMT AMER1 SHH KNSTRN ARAF BCORL1 KIT CTCF BTK LRP1B TACC1 MS4A1 IRF2 CDK12 PDGFB PIK3R2 TUBB3 KDM6A QKI KDR KMT2D MYB RHEB PDK1 IRF7 BRD4 BDNF FOXM1 SYK DDR2 BCL2L1 APC FGFR4 INPP4B RAB35 TBX3 MYD88 BRCA1 ERBB2 AREG ERBB3 FANCE WT1 SNCAIP CASP8 CUL3 SMAD3 AR FGFR3 NPM1 CDKN1B PARP1 SOCS1 PLK1 TOP1 SRC CCND2 MYCL SMO GART PIK3R1 LZTR1 INHBA SPTA1 TENT5C ATRX BRCA2 BCL6 DNMT3A EZH2 ZNF217 RPTOR PBRM1 FGF10 KEAP1 PTCH1 SLIT2 SDHD MAPK13 CIC ABL2 FLT3 PREX2 PIK3CB IKBKE CREBBP PPP6C SERPINB3 POLA1 TNFRSF10A FANCF KAT6A PRKDC NOTCH1 SPARC PMS2 ARID2 HNF1A NF1 CDKN2A ARID1A MRE11 KDM5A RNF169 CDH1 EWSR1 TNFRSF14 ARFRP1 VEGFA SDHB GSK3B ATR PDGFRB HSD3B1 NFKBIA HIF1A IGF2 SPOP MCL1 JAK1 GNAS MDM2 ZNF703 GATA1 AXIN1 NFE2L2 STAG2 FAT1 IDH1 NTRK3 CCND3 PGP TYMS SPEN MAGI2 MET IKZF1 FANCC TMPRSS2 NUTM1 IRS2 NF2 STK11 MAPK3 PLCG2 PTGS2 PTPN11 PAX5 GATA3 HSP90AA1 KMT2A KRAS RAD50 FANCA ZNRF3 U2AF1 KMT2C ASXL1 KLHL6 TAF1 TLE3 DCK EP300 STAT4 SOX2 GSTP1 GRIN2A BRAF FGFR1 TK1 HGF ERRFI1 PNP IDH2 BCL2L2 AURKB IGF1R PTEN AXL FLCN PDGFRA TET2 PAK3 CD52 ABL1 FOLR2 SDHC ERG IGF1 GNAQ TGFBR2 NSD1 CDKN2B STAT3 RARA H3-3A NTRK2 CDKN1A CD274 SDHA PDCD1LG2 PRKN MEF2B SF3B1 NOTCH2 FGF3 CTNNA1 DICER1 IL7R ATM JAK2 FGF14 FGFR2 FOXL2 PIK3CG TNFRSF10B FABP5 GRM3 BAP1 FGF23 FRS2 CYLD ESR1 TSC1 CD19 TOP2A SMARCA4 MYCN OGFR SOX10 NTRK1 GRM5 FGF19 RXRB KEL RET MSH2 PRKCI IL2RA ERCC2 CDK4 CBFB ARID1B HRAS VHL MDM4 RASA2 GATA2 CNOT9 FANCL TP53 PIK3C2B RNF43 CCND1 EGFR SUFU FANCD2 RAF1 PPP2R1A FGF4 EPHA5 AURKA CBL MAP3K1 MED12 EIF1AX SSTR1 NOTCH3 FBXW7 GATA4 JUN BRIP1 EPHA3 ERBB4 ADA TSHR IRF4 CDC73 RSPO3 CRABP2 PRSS8 CTNNB1 MAP2K4 CD79A MYC MITF CRLF2 CD79B RANBP2 FUBP1 KDM5C DOT1L RRM1
Column: PATH-259-81-s010.xlsx-Sheet1-Unnamed_2

Genes (14): PIK3CA IDH1 EGFR BRCA1 AKT1 FGFR3 ERBB3 BRCA2 PTEN SMO ERBB2 FGFR2 FGFR1 BRAF
Column: PATH-259-81-s009.xlsx-cupisco_drugs_cup-Unnamed_1
Caption: either the targeted therapy or immunotherapy arm of CUPISCO (Figure 2) (supplementary material, Table **S12**)  Table S12. Actionable genomic events in CUP defined by CUPISCO criteria  Click here for additional data file

Genes (7): FGFR2 BRAF NRAS KRAS BAP1 APC GRN
Column: PATH-259-81-s013.xlsx-Sheet1-Unnamed_38
Caption: reports and clinical data was performed by a single pathologist (OP) (supplementary material, Tables **S1**)  Table S1. Latent primary and clinicopathology‐resolved CUP clinicopathological and molecular data  Click here for additional data file

Genes (9): GRN AKT1 NRAS TP53 CDH1 KRAS APC NF2 ERBB2
Column: PATH-259-81-s013.xlsx-Sheet1-Unnamed_40

Genes (5): BRCA1 NF1 KRAS SETD2 CDH1
Column: PATH-259-81-s013.xlsx-Sheet1-Unnamed_42

Genes (205): NOTCH2 CTNNB1 PREX2 ERRFI1 FANCC ARID2 KEAP1 TOP1 PIK3CB SUFU NUP93 CHEK1 IL7R TNFRSF14 MAP2K1 POLD1 STAG2 FANCD2 NRAS RICTOR PARP1 ARID1B SPOP RUNX1 FOXO1 IKZF1 BCORL1 CHEK2 KMT2C TSC1 CTCF HNF1A CARD11 MAPK1 ARID1A CDK12 GATA2 RNF43 STK11 VHL PTPN11 GNAS JAK1 FGFR2 FAT1 RPTOR AMER1 HRAS BRCA2 RHEB RAC1 U2AF1 CBFB DDX3X PIK3R2 PDGFRA DNMT3A EP300 FBXW7 BCL6 PALB2 NF2 ASXL1 CBL IGF1R FOXL2 KIT H3-3A AKT1 ALK MEN1 POLE CDKN2C SETD2 CIC CDKN1A SDHA EPHA7 PIK3CA INPP4B SOCS1 NFE2L2 PGR JUN NPM1 EPHA3 CYLD MUTYH BLM AKT3 FLCN IDH2 IRF4 KMT2A FOXP1 SMARCA4 STAT3 TBX3 MTOR BAP1 ESR1 PTEN WHR1 RAD50 BRAF APC PAX5 DICER1 PIK3R1 GNAQ KMT2D ATR SMAD4 BARD1 CDC73 LZTR1 FUBP1 PPP6C SDHD MSH2 SF3B1 ERCC2 FH CCND1 MLH1 KRAS CDKN1B ERBB3 ATM PBRM1 AR RB1 FANCA MAP2K2 FANCL SMO TSC2 CASP8 TGFBR2 ERBB2 BRIP1 CDKN2A RAF1 MSH6 TET2 RET ATRX FAS SDHC MET KNSTRN CREBBP BCL2 CDH1 AXL MAP3K1 MAP2K4 MYCN BCOR FGFR3 NOTCH1 KDM6A NFKBIA MED12 XPO1 PTCH1 SDHB RAD51 TERT GNA11 PRKCI PMS2 SMARCB1 EIF1AX ARAF CDK4 CRLF2 KDM5C PPP2R1A SPEN DAXX BRCA1 RBM10 CEBPA EGFR CDKN2B ERBB4 SMAD2 CUL3 KDR FGFR4 ZNRF3 BTG1 SMAD3 EPHB1 TP53 IDH1 MYC AXIN1 GATA3 MYD88 GLI1 CCND3 NF1 GRIN2A
Column: PATH-259-81-s002.xlsx-genie_prop_matrix-Unnamed_1; PATH-259-81-s007.xlsx-Sheet1-Table_S10_GENIE_cancer_classes_significant_associated_genes
Caption: driver mutations was calculated in 22 pre‐defined cancer classes (supplementary material, Tables S8 and **S9**)  Table S9. Frequency of genomic events in GENIE cancer classes  Click here for additional data file

Genes (286): ABCB1 MS4A2 FOXM1 RGMB FOXP3 GPBAR1 MOGAT1 PMP22 NEK6 POMT2 IL6 OGN PDGFB TRMT2A SLC5A10 ANKRD30A RNF128 ESM1 CCND3 CTLA4 SNTB2 KIT TRABD2A DAZ2 SHPK DCBLD2 NR4A3 RET MCL1 TWIST1 CD79B SERPIND1 IQCJ FBLN5 KLK3 AP3D1 VEGFA KRAS GRHL3 EPCAM CADM1 MBIP LRRN4 PAX8 PMEPA1 RCCD1 CHGB EFHD1 RICTOR IFNG DNMT3A ALK LPAR1 SCG2 CEACAM6 ASPA GZMB SMARCD3 GKN1 NQO1 THBS2 AMACR EFEMP1 RSPO3 PIK3CA KERA LDHD AKT2 CXCL9 ABCC4 TBX21 NKX2-1 OR51E2 FGFR1 SLC34A2 CTRC PCSK1N ABCC6 NPPB LAG3 CRYAB TMEM91 CXCL10 CD8B TCN1 FAM3C CYP3A5 RUNDC3A PDK3 APOC1 CYP4A11 INSL3 RSPO2 EWSR1 DDX25 SZT2 ARMS2 LRRC26 ACER2 SCGB2A2 TSHR CCNE1 SLC4A5 IQSEC3 NAPSA PLP1 GRHL2 EZH2 UPK2 HLA-DOB SLC25A12 TMPRSS2 MAPK3 PLPP3 CEACAM1 COL2A1 RPL3L CNTN3 TBX3 CDX2 PRLR SLC45A2 CCND1 APOH EPHA3 HAVCR2 PAX3 CSPG4 CRKL CCN2 ZFHX4 WDR86 UNC5C CDK6 BMAL1 ERBB2 CD19 ASGR2 KIF13B CLDN18 BOLA2 PRF1 ADCYAP1 PRPF38A ZNF320 TRIM39 TYRP1 KRT17 CCL19 SYP ZNF483 KRT5 SAA2 ARHGEF26 AR MUC13 DERPC CD1C CAV1 NTNG2 CAPN2 TFF3 DCTN1 ESR1 CCND2 RPS4Y1 ROS1 EGFR SATB2 TNFRSF21 LRRN1 PSRC1 CD8A CEMIP APOC2 ACTG2 SLC28A1 FGFR3 EPHA4 CLDN6 MAML3 FUT2 GALNT4 GPX3 CDK4 PRAP1 NOX1 EIF2B4 MAPK1 TMEM63A PDGFRA AKR1C2 COL1A1 EOMES GZMA DMGDH ATP6V0E2 ZBTB7A SLC12A8 C9 RAF1 LIM2 AURKA EPHA5 AMBP EPYC SPHK1 CALB2 UNC5CL MET MMRN2 CD68 AKT1 NTRK1 CD24 CITED2 SLC30A4 SHOX2 FXYD2 RGL3 ERBB3 OVCH2 DST PECAM1 ADD2 ERG CD244 SOX10 SAA1 AKT3 PNKD MYO15A FABP1 ITGB3 UCP2 PRDM1 TTC6 IGF1R UPK3A CPB1 RUFY1 FGF2 SYT8 GPC3 FGFR2 CD160 NUTM1 GATA2 BRAF UPK1B CEACAM5 TFF2 DSC2 SLCO4C1 OLFM4 PLA2G7 NTRK3 MYC EVL CDA LSR ERCC3 MDM4 PIP5K1B CAMK2N1 TMEM37 NKX3-1 KIF5C FAP GATA3 ITIH1 SNAI2 ERCC4 MDM2 ZSWIM4 IDO1 CA12 CDH6 VNN1 RNASEH2C KATNAL1 SEMA5B CYSTM1 ZNF143 HMCN1 KRT6A
Column: PATH-259-81-s015.xlsx-Final_List-Table_S3_NanoString_custom_gene_panel
Caption: proteins for HPV16 L1, HPV18 L1, and Merkel cell polyomavirus (VP2) (supplementary material, Table **S3**)  Table S3. NanoString custom gene panel  Click here for additional data file

Genes (9): FGFR2 CDH1 FH APC KRAS BAP1 IDH1 CTNNB1 GRN
Column: PATH-259-81-s011.xlsx-Sheet2-Unnamed_35
Caption: clinical data was performed by a single pathologist (OP) (supplementary material, Tables S1 and **S2**)  Table S2. Clinicopathology‐unresolved CUP clinicopathological and molecular data  Click here for additional data file

Genes (15): NF1 SMARCA4 KEAP1 STK11 KRAS APC NF2 BAP1 TP53 GRN CDH1 ATRX ERBB2 AKT1 NRAS
Column: PATH-259-81-s011.xlsx-Sheet2-Unnamed_37

Genes (5): PBRM1 KEAP1 SMARCA4 KRAS STK11
Column: PATH-259-81-s011.xlsx-Sheet2-Unnamed_39

Paper: PMC10099529
